Gene lists read by software from the paper's tables and supplementary files (Rummagene). Names were converted to human gene symbols, whatever the organism studied; row order is not kept.

Genes (8): AKT1 ATM BRCA2 EVI2B LRP1B MRE11 NF1 PMS2
Column: Table_3.DOCX-0-Gene
Caption: of previously characterized breast cancer cell lines and breast carcinomas are listed in Table **S3**  Mutation frequency in breast carcinoma and breast cancer cell lines  Click here for additional data file

Genes (9): AKT1 ATM BRCA2 EVI2B LRP1B MLH1 MRE11 NF1 PMS2
Column: fonc-08-00425.nxml--Gene; fonc-08-00425.nxml--Mutation
Caption: had also been found to be mutated in other breast cancer cell lines (Table **3**)  Mutated genes of New Zealand breast cancer cell lines found in other breast cancer cell linesAKT1ATMBRCA2EVI2BLRP1BMLH1MRE11ANF1PMS2

Paper: PMC6194255
